Paper: PMC12746611
Source: Rummagene, which extracts columns of genes from supplementary tables. Genes are given as human symbols even where the study used another organism, and not in the table's order.

Column: NIHMS2130165-supplement-Supplementary_Excel_file-2.xlsx-TargetScanHuman_8_0-Target_gene
Genes (1315): PRKACA PDZD2 YAF2 CLCN5 RAB22A GRID1 RABIF DDI2 BHLHE22 UBE2W C9orf72 OGFRL1 DCUN1D1 SAMTOR NMT1 FGD4 STOX2 MEF2C TUT4 LHX1 LASP1 GRAMD1B PSME4 KLHL7 UNKL APPL1 SPRY3 ZMPSTE24 CSE1L SHC4 ZBTB41 CITED2 SOX2 FHL1 H2BC9 YES1 KIAA0513 KCNK10 PAQR5 EIF5A2 ZFP3 B4GALNT1 BCAT2 DDTL ZHX1 ZFAND4 CDK18 TBL1X SCN1A ZNF292 ABHD17B SLC35C1 MTARC1 FAM91A1 RICTOR PHF21B FHIP2B S1PR2 ACADSB ZBTB20 SMIM13 MYO19 ST6GALNAC3 NT5DC3 CNGA3 CHST10 PTGER3 GRIK4 TMEM218 UNC13A DAB2IP STMND1 AGO4 TP53INP1 ORC5 PI4K2A CTDP1 RHPN2 PRRT3 GLRX2 KCNN3 PDE11A MRM2 CDH20 PHF20 NCALD PCSK5 EGLN1 PCDH8 IL5RA TTBK2 ABCA2 C1GALT1 TMEM68 USP13 SCN9A CROT SEZ6L2 SPAST MLX PREPL OTC KDM2B S1PR1 SCUBE3 LRP1B TMEM47 SMARCA5 EIF3A STAM2 CEBPA CYCS SNX22 C8orf44-SGK3 KCNJ6 TBX1 PDPN ZCCHC3 UNC5D ADRA2C HMCN1 RAB19 TSPAN4 NUDT21 SH3BGRL GAPVD1 ITGB8 ERLIN1 USP15 RWDD4 ZEB2 TCP11L2 PLPPR4 TMEM178B NPTX1 SHOX SPEN GPR85 PDGFRA TIAM1 C1orf198 SLC39A1 IPO9 TBXA2R CLPTM1L RCC2 BHLHE41 CLCN6 JAZF1 ACTR2 ATOH8 CC2D2B DGCR2 CIAPIN1 MED1 HMGCLL1 EI24 NEXMIF SLC22A23 OGT GTPBP1 TMEM231 POU4F1 AP3M1 FOXN3 KCNMB2 CCND2 SPTSSB DOCK4 ERBB4 PRC1 MYB CACNA2D1 ZBTB37 CNN3 DDHD1 DOCK9 PPP1R9B INSL5 SLC43A2 CELF1 TMEM170B DAB1 RTTN PPP1R13L SLC35B4 ANTXR2 LMOD1 GPR173 CHIC1 PLCL1 CCDC117 SLC6A9 INSIG1 TNS1 FIGN ELAVL4 CORO1C PPFIBP2 EDNRB NF1 SOCS7 HSDL1 PPP1R12B RALGDS OAS2 INPP4A AK3 U2SURP PCDH18 SCN2A SH3GLB2 CBX7 YWHAG TXNL1 PPP1R11 FYTTD1 ARCN1 NFASC SCN8A PTGR3 CMTM7 AGO3 ANKIB1 STK17A GNA13 STUM WASF2 ADCY2 UBE2Q2 EIF2S1 MAPK1IP1L PRR3 NID1 SCN3A PAN2 NHLRC3 GPC1 SNX4 GRHL2 PTPN4 FOXP2 SWAP70 SAP30L PRDM1 TECTB FAM110B SLFN12 CHST1 VEZT FN1 RALGAPB ASAP1 ST8SIA1 ENY2 MOB1B SLC1A1 MLLT1 CDC73 PDK3 THBS2 FAM8A1 TRIM8 NUP37 ACER3 LARP1 BPNT2 BAG4 UQCC6 ZFP36L2 ATXN1 SHANK2 SBDS ANKRD44 RGS5 AS3MT KLF15 MEOX1 UTP25 KLHL18 TOB1 ZNF706 PKN2 PRKCE ZNF280B HDAC7 ATP9A TACC1 CDC27 ROCK1 USP6NL KLHL31 SLC7A8 TOX3 TRIM37 SMCR8 UBE2R2 RAB35 HDAC2 RARG EEA1 DYRK1A ATAD2B CFAP418 GPATCH2 NCOA4 ABCE1 ZZEF1 ADK OGDH HOOK3 TBR1 CREB3L1 CAPN7 TMEM41A CDC37 ZBED3 ELAPOR2 GNAI3 KLHL13 NAMPT PCDH10 IGSF10 POMGNT1 CEP128 RAB9B ADAM22 ARID4A ZFAND5 ELL CBX2 THBS1 CASTOR2 MMD TCF19 ZDHHC5 IKZF3 KCTD2 UBXN10 ZIC3 PRR11 SLC8A1 STK35 VPS53 RAB2A ASCC1 CCN4 YIPF4 PRRX1 CEP85L ALG9 GLB1L RIMBP2 ZNF532 MORF4L1 VSIR LAMC1 GPRASP2 DKK2 SPIN3 PDE4D B3GALT1 CALCR SH3BP4 AHCYL1 TENM4 PTPRG CHMP1B CNNM3 SLC35G1 DENND2C TRIM71 ADD3 SLC25A16 LIPG EBF3 COL13A1 AZIN1 RTL6 CAPN5 BPTF MTDH CYB5B GRIK3 EIF4EBP2 TRIM52 CLOCK GDF6 UBE2K BNIP3 PFN1 OPHN1 CAMK2N1 OCRL OSBPL10 KLHDC10 TRIQK PCARE SNX30 PCGF3 FAM167A MRTFB MITF BCL11B SOS1 FOXO3 FNBP1L CACNA2D2 PIK3AP1 TAF4 FOXK2 KPNA1 SPIN1 STARD13 FGF14 PDE7B CCDC88A TGFBR2 SKAP2 DAZAP2 EFNA5 CRISPLD2 PC FGF9 NAP1L1 WDR5 ARF4 FOSL2 CNOT6 WDR82 IGDCC3 TNFSF11 SLC39A9 LCOR SESN2 GABBR1 ATXN3 EXT1 SGMS1 TOX KIAA1549 LIMS1 RETREG1 TMEM127 CERS6 SEPTIN9 PABPC1L2B LMTK2 TTC39A RHOQ FBXO42 MECOM RRAGD RD3 WHAMM PACS2 DYNC1LI2 CREB3L2 PLCG1 OXSR1 RIMKLA SPPL2A CBLN4 PPP3CA VAT1L SPATS2L IQSEC2 CYB561 RAB23 DOHH SLC6A6 TLN1 BMP2K PCMT1 SPRY4 LRIG2 BICD1 FRMD4A NRCAM CCDC92 PPP4R2 SYNCRIP DCUN1D3 WIPF1 WSB1 PLEKHM1 KPNA3 PPP1R3D AEBP2 PLCB4 IMPG2 PRKAR1A RTN4 PEG10 BABAM2 PRUNE2 CCDC144A ABCD2 PGAP4 TRMT1L ERG RAVER2 KCNJ5 IGSF3 NR4A3 PFKM PAIP2 CDH7 KCNA2 EIF3H SEPHS1 CD96 SDC2 PANK3 GPR158 NUDCD2 DTNBP1 SIRAL2 NFX1 TAF4B RAPGEF4 NKX2-2 DDAH1 CYP1B1 RNF130 CBFA2T3 HHIP RASA2 FBXO27 CTDSP2 F13A1 ZFP30 FRS2 FUT9 NECTIN3 PRDM16 AHR CBR4 IGF1R ZBTB7A EVX2 H6PD MYO1C BCL10 ADGRL2 MYO9A ADGRL3 NOVA2 EOMES ASPNAT MEF2D DLGAP2 SLC2A8 AMMECR1L COL5A1 DR1 PBX2 KIAA1217 SLC1A2 TAF15 HAS2 MIGA1 EP300 ABL2 CD47 ATP1B3 TFAP2B CALN1 HYCC2 IVNS1ABP KIF19 PARPBP PAPPA RUNDC3B METTL8 MED14 CELF2 RACK1 AK5 NKAPL BCL2 LRCH2 TAT DCP2 MCFD2 CENPP UBE2L3 RAB3C FBXW11 CLSTN2 PHLDB1 EPAS1 CD2AP PPP1R12A SLC25A10 VANGL2 MCTP2 AJUBA KIF26A PALLD CADM1 TMEM50B DRGX MEIS2 CRACD CTDSP1 ANXA11 WNK2 CDC42BPA SELENOI TCF7L2 TMED2 INTS6 DSG2 NLGN2 RPH3A SLC39A13 PCGF5 EIF3J ADAM19 GAD2 BOD1L2 RAB3GAP2 CDS2 RAB3B SETD7 MMP16 PDE7A RAD51 XKR4 TBC1D12 FAM171A1 STAG1 PPM1F PRP4K EML5 MCMBP ATXN7 ARID3A TNRC6A LGI1 PAN3 PDZD4 RND3 PARM1 RNF44 YWHAE MTSS1 ASXL3 SCML4 DUSP1 SLC24A2 CNR1 ARHGAP6 INO80D GUCY1A2 AP5M1 ELL2 UBE2D4 MED12L PRKD1 COL25A1 HIF1AN C2orf69 MAP4K2 FXR1 SYNGR2 DONSON XPR1 FAM53C BCL2L12 RAB10 CASD1 SH3KBP1 FEM1C PRAF2 MAP2K6 TMEM245 DHX36 MCM9 C2CD2 CCNJ NHS MBNL2 TMOD2 TUBD1 BACH2 ZNF697 FST CA10 APOB WDR45 RNF222 DENR BORCS7 SGMS2 FAM13A ACVR1 IRF2BPL GJA3 DNAL1 TSPAN9 FRMD5 VCL DEPTOR PRKAA2 POLR1F DCX DOK4 FOXRED2 DAAM1 LRP12 DCBLD1 MAP1B ZBTB8A CPEB1 FAM168A GSPT1 RNF217 SCRT1 PPM1L MYO1D FBXO41 REV1 CNTN1 EPHA3 USP5 TTYH3 NMT2 CNIH4 PAFAH1B2 RNF208 ATG16L1 VAT1 SLCO3A1 SGO1 EPHB1 BDNF PAFAH1B1 TEX2 CACNB4 ZBTB6 NCKAP1 CEP83 AMN1 IKZF1 RMND5A ATF7IP NTN4 SGK3 CNNM2 ZNRF1 TRIO SLC30A9 ABLIM1 KLHL38 TXNRD1 KMT2A CCNY ESRRG MARCHF3 RHD LHX3 CRKL EYA3 TPD52 TAPT1 SYNE2 HNF4A KDM5A KDM6A NIPBL HES1 STK38 S100PBP CD164 DCAF12 DERL1 SINHCAF CCDC177 RNF144B MAF SAMD12 MRAS RNF152 COPS5 DYRK2 UBASH3B BCL2L13 EVI5L STK17B SMAD1 SPCS1 JMJD1C SLC7A14 ZNF704 RALGPS1 CERS2 EFNB2 SAMD4A SOX5 KDELR1 MAGI1 RSU1 PTPRN2 HDAC9 ATG7 NDNF CHL1 EIF5 UNC13C ONECUT2 ZCCHC14 FLOT1 BICD2 LIMCH1 NUDT3 KLF7 NXT2 CREG2 HOXA9 NPTX2 PPP1R2 PNISR TMOD1 HECW2 TARBP1 BACE2 SLC26A9 NSD2 GRB2 SLC4A8 INIP CDK6 CNPY3 SV2C FAM133A PHF13 ST3GAL2 ETV3 ZC3H6 IFFO2 NNMT GMFB ABTB3 AGAP9 BNC2 ILRUN L1CAM PCNX1 ANLN GNE KLHL2 RHOBTB1 KLHL9 CCND3 LDLRAP1 PAIP1 FMR1 CACNA1B CLIC5 RPS6KA6 ANKHD1-EIF4EBP3 DNAJB9 SLC4A1 SRSF6 SS18L1 KTN1 PLD1 NRN1 NSD1 PIK3R1 TOX2 LDB3 FOXO1 SIK2 GIT2 SLC4A7 APBA2 NIPA1 SPTBN2 NAGPA PRR14L TNKS2 CASP2 TMEM106A AVPI1 WASL SP3 TLCD2 CFL1 SORT1 GPRIN3 CGGBP1 FAM216A DOCK11 PPIL6 SPRTN FAM78A SH3RF2 HBEGF C2orf72 ALDH6A1 PHAF1 PDZD8 ARHGDIA SLC44A2 NUS1 UBXN7 PLEKHA8 RNF207 WNT2B SLC30A7 GPHN ETF1 ESYT1 C2orf68 TMEM150C SMG5 MAPRE2 N4BP1 RIMS3 ONECUT3 SHROOM4 PDK4 ZHX3 WHR1 LIN28A TMEM67 GXYLT1 VGLL3 KAT7 EGR3 LSM14A FBXL4 RAD23B RBM48 SLC35A1 ZNF24 MAN1A2 ANP32B AAK1 DENND6A TRIM66 NUMB MAPRE1 GPRC5A SF3B3 CTTN PTCHD1 SLC18A2 GLRA3 RNF183 ACER2 CAMSAP2 RBM5 BOD1L1 MET TNFAIP8 IRS4 PPP1R9A GRID2 SOX6 SKIL ASTN1 KHDC4 SATB2 DPY19L3 GK GJC1 ZNF496 FNDC3B ELMO1 AMOTL2 KCNC3 FOXQ1 ARHGEF3 FNBP1 FKBP15 FBN1 EIF2AK2 REPS2 PABIR1 PCMTD1 TAOK1 TEAD1 ZHX2 MSL2 PIRT RNF4 PHIP MYT1L SPATA13 SLC23A2 DTD2 COL4A4 CYLD FAM107A RAPGEF5 NUFIP2 USP6 PHF21A FLNB RPL36A-HNRNPH2 DSCAM CHST11 SLC9A2 ZFC3H1 HSPA13 TRPC4AP RGS7BP PYGO2 POLH TP53INP2 ZNF398 FBXW7 SLITRK4 BRMS1L JAKMIP2 PRRG3 APLN PPP3R2 KIF3B CEP76 ZFP36L1 SLC30A10 PRPS2 OSBPL2 BMPER QKI TMEM145 ADAM10 GRIA1 WWC2 NRF1 CRISP3 ARRDC3 LRP10 FAT3 ANK3 RALB RAB27A CELSR1 PNPLA4 ZC3H15 GCNT1 SHOC2 CHMP1A TNS3 TMEM86A FAM151B PTAR1 MGAT5 POU2F1 RAPGEF6 CNOT2 CCDC50 EPHX3 ELAPOR1 MISP MYD88 DICER1 QSER1 EIF4EBP3 WDR47 ADCY6 ANKRD52 ARHGAP29 OTUD6B DEPDC1 ATXN1L EBF1 ADGRB3 DCPH1 MFAP3 BRWD3 SH3BGRL2 ATP8A1 DYNC1I1 PAX5 ATP8A2 DMRT3 SEMA5A ISL1 NRSN1 WIPI2 ADAT2 SEPTIN7 ADGRL1 ADAMTS18 MOB3B ZNF189 KLF13 TMEM198 SLC25A51 RECK KLHL28 SIK1 CDC42BPG SH3BGRL3 RCAN3 SESN3 TRIB3 GDNF ERC1 TNPO1 MINDY3 RAB11FIP5 ADGRA2 CEP41 GPR22 PLEKHG3 UPRT COG3 CDK1 ARL4C ITPR1 FOXN2 EPHA7 PLOD2 MAGEL2 FBXO33 SOX11 ZNF451 REEP1 CHMP2B KCTD16 SLC33A1 PIAS1 SH3BP5 PRKACB UBE3C USP24 CHMP7 LPP ARID2 ARHGEF12 SMAD7 PIP5K1B IRF6 CREB1 MBLAC2 CHAMP1 CCSER1 RPRD1B TPST2 NABP1 VAV2 GAN PABPC1L2A ZC2HC1C KCMF1 LCA5 MTERF3 CNOT6L SPAG1 BMPR1B NUAK1 ETNK2 PLXNA3 CBARP ZIC2 KCNJ14 FAM222B PPP3R1 VPS26B AREL1 DNAAF9 CELF6 EVI5 PHF20L1 LMTK1 SREK1 KCNH5 IGF2BP1 IER5L SPSB4 LUZP1 NSG2 SOWAHB VAMP3 PDXDC1 WDR76 DHCR24 NOP9 RFTN1 CYRIB SDC1 PPM1A POLR3G RASA1 DMXL1 PBX3 SAR1B CEP250 SLC30A1 SOCS5 TSNAX KPNB1 GRM5 DST KCNJ13 MAK TSHR ARMC1 PRKAR2A GRPEL2 INSIG2 CLEC2D TP73 GABRB1 SH3PXD2B RDX MAP3K3 NFIC SSH1 CSRNP3 MACIR PPIL1 CRTC1 NDRG1 FYCO1 SALL4 KCTD7 GCC1 GPR135 SC5D ABHD13 ZBTB40 ANGPTL1 POU3F3 UCK2 ESCO1 SNAP23 MAP1LC3B PHYHIPL GPR6 UBE2F CEP170B SYPL1 TRABD2B SCARB2 MORC3 DIXDC1 AGO1 TOPBP1 RAB21 KIF5A SNX17 PPP1R13B THAP1 ANKRD27 FARP1 RGS17 CUL5 ME2 SLC16A9 LRRC8C EPB41L4B NSG1 GALNT2 TSKU SLC35A2 TMEM115 LMCD1 AGMAT PPP1R1C MTURN KLHL8 GATA6 NTNG1 DENND5B HSBP1 JADE2 PURA PHF12 CADM2 ACAA2 MPP1 BRPF3 USP36 CAMKK2 ZNF827 LRRC7 FEM1B SEMA6D PAX6 GCNT4 ARFGEF3 SLAIN2 RAB6B MYRIP MTCH2 LRRC4 RALGPS2 DUSP22 PLCE1 GNAQ TSPAN14 ELAVL2 VLDLR FOXF2 RAC1 SFXN5 BRWD1 PLAG1 GMPS FZD3 MYADM PTP4A1 NUP50 RHOJ PLEKHA7 GID4 PGRMC2

Column: NIHMS2130165-supplement-Supplementary_Excel_file-3.xlsx-Upregulated-gene_name
Genes (1221): RWDD1 RNF144B MISP POLR2E ATRNL1 UBE2M ZNF689 AP3D1 DIAPH3 RWDD2A STMN1 AMPH ZC3H12A SAP30BP RTN2 DHPS ZNF704 SERPINB9 CYP1B1 ABHD17A COL11A2 PIGG RBBP6 CYP1A2 XK SGSM1 BLVRA CADM3 LIMD2 TNC KDM4B CPNE8 NEK2 TMEM205 EGR1 NELFA E2F5 GPS1 STARD10 MCUR1 COL12A1 ZFC3H1 PKIB SH2B1 DNAH11 NUSAP1 ARL6IP4 SSC5D GULP1 COL4A5 U2AF2 MRPL54 BCL3 MCM2 PPIC CCNL2 SGSH RFC1 SLC15A2 SDC4 RPL21 MARCKS CACYBP APOLD1 NT5DC1 NUF2 ZNF706 PPIL4 TSPAN12 VEGFC TIMM44 DNAJC15 NKX6-1 ABT1 FBXL12 ORMDL3 RPN1 WBP4 RRP15 ETV1 TMEM255A KRI1 ENPP5 RPS5 SBK1 GMNN SF3A2 ERVK3-1 PPOX CFH DNTTIP2 GATM PDLIM4 PPP1R12C LONP1 ATP6V0B EIF4A1 UBE2J2 RGS2 LTAP1 LAMB2 CASP8AP2 BMF DNAJC8 PCDH9 TPM1 SLC12A8 RPL7 NAA38 LMNB2 MED4 CLGN CNN2 VPS45 SLC27A3 CYFIP2 TRIB2 COX7A2 LDLRAP1 PATJ COX17 PHF10 SIRPA GYPC MAP2K7 LGALS3 NAA35 YBX1 NAXD ZNF362 NPAS2 PEX14 ARVCF KIF22 NDUFS5 ITM2B TIMP2 MRPL51 MT-ND2 UBALD2 PNN SNX3 ARHGEF7 RCC2 SSBP3 TMA7 INO80E RSRC2 LAMA5 DNMT1 SNRPA1 PACRGL ADPRS UBR5 PI4KB GCA URGCP EDIL3 FAM8A1 EPHA6 GTPBP2 FBXW9 HDIP1 RNASEH2A COG1 TPP2 IRX2 COMMD9 EXD2 TMEM184A LMO7 EIF1AY RNF40 MED30 CARS2 SLC38A12 FRK MEGF8 HUS1 LRRC45 MT-ATP6 IAH1 SRP14 PDE6D KISS1 ZNF580 ZNF264 LRPAP1 HINT1 CACTIN EXOC7 PER3 ZNF644 OAZ1 MAML2 NUPR1 MCOLN1 KHDC4 PRICKLE1 CLN3 CTTNBP2 RPS15 SPPL2B P4HA2 PHF2 HES6 ZNF804A EXOSC10 JMJD6 BMP4 LRRC8B PHF14 MICU2 ZC2HC1A TLE5 PKIA TERF1 STYXL2 CXXC5 PET100 DUSP2 TMPRSS3 GPR180 LTV1 RBM26 SNRPD2 RAI1 UROD OXLD1 UBE2T MRPS18C ELAVL2 SLC38A10 HNRNPA2B1 PWWP3A RNF157 ICAM5 ICMT CNNM1 SAA1 NTPCR CCDC149 RBM47 SCNN1A TPM2 ZNF688 SRPX SLC16A3 MRPS28 MPHOSPH8 ZNF787 MYCBP2 PMF1 DOT1L COX16 P2RY11 ST3GAL4 LOC102724594 LGI2 TUBGCP3 FARP1 RBIS GALC ADCK2 VASN NALF1 TTC9 ACAT2 PNKP EMC3 BCAM NOL7 HMGN3 WNT3 NDUFS4 CFAP119 CDR2 PPCS HRK NECAP2 AKIRIN2 SOX4 TNFSF13 TBC1D4 ANGEL1 CSNK1D CLN5 KLC4 EFCAB7 RTN1 SPTBN5 AHRR TRAPPC2B CDC7 SERPINB1 NEK11 NDFIP2 FUS FEM1A DMPK SYPL2 GTF3A GTF2F1 CNBP NGDN EEFSEC LSM5 LCMT1 F2RL1 SDC3 RAB28 VAMP1 MRFAP1L2 RBPJ PDPN BOD1L1 GBP4 HS6ST1 DIO2 TRIM58 LSM3 ST3GAL3 IL7 WTAP H6PD MEX3D LAYN RPS4Y1 PID1 MRPL18 RBM23 HLA-A UQCRB MAN2C1 PRC1 CDKN1B HMGN2 MXD4 THOP1 FBXL17 TGFB2 ERCC5 MRPL57 MRFAP1 FTCDNL1 CELF2 PXDC1 TLR4 COL7A1 MYSM1 ALX4 BACH2 TRIQK ZRANB2 TRAPPC9 PEF1 ADGRG2 ZUP1 CFB NPPB SLX1A CSPP1 RPL26L1 NCF2 PTGES MT-ND3 SLC1A3 RPAIN TRIM38 SECTM1 OBSL1 ZNF629 WDR19 USPL1 FAIM RAD54L GADD45B PPP1R7 STX4 SACK1H FASTKD4 UMPS PRPSAP1 IFIH1 SBNO2 RNF146 SMAD6 ADD1 RSRP1 OAZ2 CCDC146 PRSS12 DAAM2 RPL30 EEF1E1 MIER2 SERINC1 SYNE2 CYB5A ALG5 EIF4A3 SH3PXD2A SVBP DRP2 SLBP MACROD1 FGF12 SYNJ2 PTX3 GRPEL1 C1orf115 MLF1 MAFG WFDC2 CDADC1 UCHL3 UBB COBLL1 SDC2 MYL5 SLC16A9 BTN2A2 RPL17-C18orf32 ELOVL4 CXCL1 SCRN2 ADGRB2 ANAPC11 LRP11 DYNC2I1 COLQ TMEM94 POGLUT2 LOX TRAF1 RARRES2 RAB6B FSTL1 MINAR1 MIB2 TNFAIP2 NTN1 PDLIM3 TIMM8B NR2F1 AFAP1 TMEFF2 TAGLN2 EPDR1 PARK7 IFI30 SQLE APBA3 FIG4 TEDC2 MAPK8IP2 NAT9 LRRC75A CLK1 SUCLA2 HMG20B COMMD8 CPE KLF5 SLC25A27 RAB40B HNRNPH1 ATP6V1G1 PPM1H PRPF3 CUL4A TPT1 HIRIP3 PYCR1 SEPTIN7 ID2 CCDC92 COL1A1 TCHH CCNE2 ILF3 MACF1 TMEM9 STK11IP PIN1 RAD54B UBAC2 SMPDL3A ZMAT2 TDRD3 UHRF1 SYNM BRME1 ZMYND11 DIPK2A CACNA2D1 CCNL1 LUC7L3 LSM4 ZNF783 VNN1 NDUFB9 LSM7 GPR108 MFAP3L CDC37 UGGT2 TBC1D7 RAB26 LATS2 SYCP2 IL32 EVC2 OSBPL7 BOD1 ELF3 STON2 GPR37 PCDHGA11 ATP5F1E DOCK3 CTSS CSNK1G2 NDUFA13 WBP2 PRKD1 B3GALNT1 EIF3E LLGL2 RAD21 H2BC12 PLEKHJ1 CDIPT THAP2 DUS3L RBM39 MBD3 NRDE2 CNN3 UCHL1 SOD2 CD151 TNRC6C RANBP3 ARMC7 TRAPPC5 PLCG2 LHX4 MRAP2 SLIT3 NDUFB4 SAA2 ZBTB1 MANEAL POLR2J3 BIN1 PPIE VIRMA SATB1 EFNA1 UQCR11 COG7 CCT6A DIS3 CENPX RARRES1 SEC14L2 UQCRHL OTULINL RMND5A KHDC1 ZNF747 SMIM14 CD70 SIRT7 SCAMP4 CYRIB MSX1 RP9 BRSK2 LRP5 PROSER1 POMP MAL2 FKBP4 HEBP2 KBTBD7 EPHX2 UBD ZFHX2 PCID2 LUC7L BST2 C8orf76 WDR1 MT-ND6 TMEM52B RNF213 C1orf122 EIF4G3 DHX15 COL5A2 CEBPD LSAMP COQ7 DZIP1 PRSS27 ENDOV ERH B4GALNT3 TAPT1 DEK PDGFD HDDC2 RALGDS NPIPA9 CCDC167 LRRK2 SHISA4 TK1 QTRT1 KGD4 DTX4 UQCRQ SLIT2 BIRC3 C19orf25 MLLT1 VPS13D NDC80 BACC1 ANKRD10 TFPT ZNF473 COX5B TCEAL8 TMLHE SENP6 HEXD COX6C PTGFR SNRPD1 NFKBIA ZNF768 MPDU1 ZNF608 HMGB1 ADAMTSL4 ING4 PRP4K KLF12 RAB32 ALYREF SARNP TXN2 ATOH8 HAGHL SH3GL1 COXFA4 FBF1 PCBP4 SEPTIN9 TMEM129 FZR1 MT-ATP8 SAP18 MYL6 SLAIN1 ARMC9 EDF1 SENP3 SYF2 ANKH ADCY1 IER3 COL5A1 NFXL1 KRT17 NDUFA3 LCA5 EFEMP2 NEDD9 ENO3 CDC34 SMYD2 BTN2A1 TYK2 NDUFAF8 COX7C TADA2B GGA2 TKT ZFAND1 BMP1 CCDC57 INSR NDUFA11 CCN3 UGT8 MFSD12 TOGARAM1 SELENOM PANK4 JUNB ERFE YAE1 ACBD6 UBE2K SMARCD3 GTF2IRD2B HLA-B C1S LCN2 VPS13C ULBP2 GOLGB1 YIPF1 SPNS1 MSC ICAM1 CUL7 QRICH2 MAN2B2 IKBKE CDKN1A DRAM1 STK24 STK40 CXCL6 PRR14 PLSCR1 FN3KRP NINJ1 MMP2 GPALPP1 SEC11C PPP4C ZNF292 KEAP1 EPSTI1 OPN3 SNRPG RAB4A CYP39A1 CWC15 ZNF595 HOOK2 NFKBIE AHCYL1 PIK3CD HYI KATNA1 PNKD SLC46A3 TMEM222 DNM2 MRPL13 TTK PHLDB2 BORA CD99 UBXN6 RIMKLA PPIA CFDP1 ENTREP1 NME1-NME2 UBA2 MCAM DUSP1 DAPK3 ACSS3 COL16A1 GSTM3 CHMP2A DYNLT1 LRRC41 LARP7 CPA3 FUCA2 FABP5 SPARC CHMP6 CCL20 ARHGEF40 SYNGR2 MEA1 ACYP1 WT1 GTF3C1 C1orf198 TFDP1 DDX59 SEC63 C11orf58 SPRY2 RBX1 SLC9D1 SERPINI1 COPS5 HSF2 IGFN1 RNASEH2C KAT8 SRSF5 MROH6 SRPX2 COMMD6 LACTB2 DNAH1 TACC3 ISY1-RAB43 DHRS3 DNAJA4 ATP8A1 ASPM ATP1B2 CSTF3 PLBD1 NFKBIL1 ADIPOR2 CDKN2D TMEM250 TMEM234 PSPC1 TMEM219 HGS DOP1A AHDC1 RAB9B RCCD1 SNX14 SLC2A6 VGLL2 MAEA ELOC YPEL3 ENY2 NDUFA7 COL8A1 PLA2G12A SH3BGRL2 TMEM128 C3 TOP2A YIPF2 MCOLN3 RPL36 GPR85 DDB2 PIBF1 MAN1A1 MOV10 EFNB2 TPRA1 SULT1A3 FUNDC2 PGD SRSF11 MDFIC DUS1L FGFRL1 LEMD2 CYBC1 ZNF518B PNISR PCLO BHLHE40 LRRC7 PIP5KL1 PRPF31 IGF2 NDUFAB1 MRPS23 DISP2 MACROH2A1 ZNF334 SATB2 HMGB2 UQCC2 ELOVL2 TRIP10 APBB3 ZFY ARHGAP31 PFKFB4 COL4A2 CDKL3 GDF6 FGFR3 PPP6R1 ADAM23 MIDN GADD45GIP1 MAZ ARGLU1 PALB2 MEGF6 NRN1 TIGD5 ITGB5 C1QTNF1 SYVN1 WDR45B CA13 BIRC2 NOVA1 EBF4 TRIM41 SSR4 CHAF1A MTBP CELSR3 GRB2 TAGLN TENT5A CBX5 OLR1 CTSV PLA2G4A C19orf53 SRRM2 YJU2 ABAT RABEP2 TMEM178B CASTOR2 NUP85 KCTD3 CHCHD2 MZT1 MCRIP1 ZBED11 ZNF141 PLEKHG2 KLHDC3 FBRS PPP2R2B DBI COL9A3 ATP5ME PDE4A TGFBI PLEKHS1 ANKRD26 MTARC2 ATP5PD UBE2V2 GARRE1 HCLS1 PDCD2 HOXB7 EVI5L HNMT COL4A1 CLASRP ACOT13 RPS8 MTARC1 DNAJA1 ATP6V1D ZNF544 MAP3K14 IGFBP7 FZD6 SLC39A3 PPIH ZSWIM4 RPL22 TSLIG1 EIF4E2 HDGFL2 VCF1 RPL38 TARBP1 WNT5A KCTD12 LENG8 SH3TC1 TMEM63A GNG11 CDC16 ZNG1F FAM193A TBC1D19 IRF2BPL B3GALT6 UPP1 NCAPG DNAJB2 CHRM3 CADM4 CHCHD6 SPACA6 NCOA7 RFNG SETD1A TM4SF1 PDE5A NTNG2 HLA-F CCL2 VASH1 IFNGR1 TRAM1L1 CSF1 SUMO2 AKT1 CXCL16 LMO4 UBL5 TNS3 SAMD11 KCNQ5 UBE2Q1 TUBA4A SYNE1 PALLD ADAM19 NEIL1 PALM SRP68 SGTA UCN2 QPCT MAP2K2 CEP85 TF SMIM13 PLEKHA7 PCGF3 CMSS1 H3-3A STX10 CEP162 TSEN54 LAMP1 TRMT11 KBTBD2 P2RY1 SLC25A6 SNX4 CTBP1 PDZK1IP1 ATXN10 ASTE1 JUND ERG28 CLEC2D ZNF721 RIPPLY2 ITGB3BP MSI1 OBI1 F8 TDG MITD1 SNTB1 DDR1 AMH MRPS7 ARNT2 IQGAP1 TBKBP1 SRSF4 C21orf58 ATP1A3 SCG2 ANK2 CPAP KTN1 UTP11 PCMT1 MTERF3 C8orf88 GTF2H5 ZNF358 IL4R NREP SKA2 FDX2 ENGASE IDH2 ABCB6 OCIAD1 GGA3 MORF4L1 ID3 PSMA6 LMBRD1 KDM5D STMN3 SAMD14 KRT81 TRIM28 RPL9 PPP2R5B C2orf72 EBAG9 SLC30A9 CDS1 SEPHS2 SLC26A6 MPC2 SERINC2 BIRC5 IFI27L1 KCNK1 CEP112 PLXND1 NOL4L ARL16 RRAS TNFRSF1B RNF19A TNS2 FAAH TEX30 HACE1 ARHGAP4 CFI AP1M2 PCDHGB4 SEL1L3 BCLAF1 ANKRD18A ISOC1 MRPS17 ODF2L LRRIQ1 ABI3BP ZCWPW2 MECOM CENPW MAGOHB OSTM1 MARK1 GOLGA8M GPR37L1 KIF2C CCDC180 MXRA7 UQCR10 MBIP FZD1 FDPS CEP131 CHST2 ACAP3 UPF3A FSTL3 FBXL19 NT5C GBP2 AMY2B COMT SMIM20 DGKQ TBX19 ATP5IF1 PRUNE2 PTGFRN SMIM30 NPIPA5 MAGOH RBM11 HSPH1 RNF6 BICDL1 TMEM259 PGBD5 MYDGF PNRC1 RPL23 PCSK6 MXD3 ZSCAN31 GUF1 ATP5MC1 NUCKS1 GNL2 ANXA6 SNRPE PGAP3 SLC26A11 MICOS13 VCAN ATP6V1E1 UTRN POLD2 RCN3 MKNK2 SLC25A10 SLC35A1 PNRC2 BSG GNA11 FBXL3 F8A1 STIM2 RARS2 FNTA NAGLU MED28 MRFAP1L1 TM9SF2 FAXC C1R TLR2 GALNT3 HCN3 CERS6 GSE1 ABCC3 POLR2K TIMM13 SH3BP2 PRTFDC1 TAB2 NRGN SAP30L

Column: NIHMS2130165-supplement-Supplementary_Excel_file-3.xlsx-Downregulated-gene_name
Genes (1568): PRDM8 FARSB RBMS2 MBOAT7 GFPT2 HPCAL1 C21orf91 TPD52L2 ARID5B RNF216 SPESP1 PDE8B PCK2 SLC7A6OS BTBD3 SGCB ZNF703 STAMBPL1 NR1D2 ATXN3 TNS1 TP53INP2 USP46 PSMD2 RPS6KA5 IMPDH2 ME2 ATP5F1A MLXIPL TIMP3 STX3 ZNF587B APP PLIN2 NUFIP2 CATSPER2 PRPF19 EPHB4 LNPEP IL24 TCP11L1 FKBP10 ATP11B NUDT13 CHD9 TM9SF3 FJX1 EVI2B TDRP NCBP2 PCYT1A TIMM23B SAMD9 MCM3AP ATF7IP SIL1 ALDH3B1 SDC1 SRD5A1 YEATS2 PAICS USP28 SPG7 MARVELD1 DCUN1D5 KLF7 SIN3A NAAA SACK1D HOMER3 ZNF302 COL6A2 CNDP2 KIF20B REXO2 PXDN ZNF280C MYH10 TEX10 INTS10 SERPINB2 GPCPD1 PROSER2 FEN1 DLG1 PIEZO1 PDF SNRPN TUBB3 RHOA CHD7 HGH1 ZNF280B TRIM14 TINAGL1 PARP12 GNL3L ITPR3 CENPN RASA1 ADCY7 HR DNM1L PIGS EXOC1 PSAP VPS26A CLOCK URI1 MAP3K20 MCU NET1 CHP1 BICD2 P3H3 NLE1 CPT1A NLK HDAC9 TSEN15 PLEC KIAA1191 YWHAQ NFE2L1 MON1B PHLDA1 NEGR1 PAK2 PDCD4 WIPI1 FOXP1 SGMS1 PLAU EMP1 ZNF589 SLC30A7 MAP1LC3B POGLUT3 KLHDC4 CNOT6 IPMK ARMCX1 KIF5C PARG SEMA3C TENT4B IFI16 ZBTB21 M6PR VPS35 NUMBL RTL10 ANAPC1 CSPG4 CHIC1 CCBE1 TTLL12 FRMD5 PSD3 DESI1 GXYLT1 RAB5C PSTPIP2 TRIM59 FOXN2 PRSS3 SUCLG2 ZDHHC7 UBE2Q2 HDLBP NF1 HMGCS1 BZW2 PRKAR2B EHHADH LONP2 DENND5B PAQR7 VPS26C REEP5 RPS6KA4 KAT6B PEAR1 CLPB LRRCC1 SP100 AATF CAPN2 FAM3C SPTLC2 CHRDL1 MTURN TAB3 ANXA7 MTFR1 SOX7 GHITM TMEM165 RAB22A GPD1L SH3D19 UCP2 WARS1 NEU3 GAMT GALNT6 LAMA3 MARCHF6 CLMN PHLPP1 DHTKD1 TMEM97 RUNX1 PARP8 INTS2 PIK3CA HTR7 KRT7 UBASH3B CREB3L2 TENM3 SFN CSNK2A1 SMARCD2 AHNAK OTUD1 PPP1CC SSR3 U2AF1 NOB1 SH3RF1 MT-ND5 PINX1 PFAS REST CFAP251 NOLC1 LRRFIP1 C11orf68 URB1 DUSP7 ABL2 DIAPH2 CELF1 SPATS2 SH2D5 VKORC1L1 NNT SLC35E1 GEMIN4 LOC102724428 DLG5 ECHS1 FRMD4A APRT DYNC1LI1 AGMAT RIN1 AGAP9 ALG3 DAB2 ACTR5 FANCA ATP5F1B MON1A ALDH9A1 DTX2 PTPN13 MME ODC1 FITM2 CDCA7 KATNB1 GIT1 CCSER2 SUPT6H PRCP NRBF2 MAGEH1 RABEP1 EIF1AX MYO1D NOL9 MT1A DKK3 CLIC1 CLMP DENND4A ACOT9 USP54 GAPDH GFM2 FBLN2 PKN1 OSMR CRTAP SCARB2 EPN2 THBS1 NFATC3 PLD3 CCDC50 POFUT1 VCL TGS1 LRRC20 CRYBG1 MAP3K13 TAF9 CLIP2 PPP3CB STAM TRANK1 IL22RA1 TCIRG1 TPM4 HPRT1 CMTM3 VDAC2 ATP8B1 KLHL15 CYB5B RABGEF1 MGAT5 OPHN1 MAPK8 ZNF33B IGF1R MID1IP1 NPTN BMAL2 MAP1B ACSS1 FNIP2 TGFB1 DOCK11 MID1 C20orf96 TPGS2 NPRL3 BTG3 IL1B FKBP5 UBE2Z BRWD3 NPM3 PHLPP2 PCDHGB5 DPH6 PAFAH1B1 SVIP TGFBR2 KAT2A SIK3 GINS2 PWP2 PLEKHB2 TPP1 TUBB6 ARMC10 DNER MBTPS1 MNS1 POLDIP2 SLC29A1 OGFOD1 MOCOS TWF2 NUDT21 COBL LRCH3 CHIC2 FAM167A CMIP ACTR1A LIMK1 GRB7 NUDT5 POLR3G GDI2 KLHL29 AP2B1 RRM2 CERS1 AP3S2 NEIL2 F3 NDST2 CYC1 RAMP1 THOC5 ABHD12 TPX2 GRPEL2 EXT2 SUPV3L1 PCBP2 KIFC3 HMCN1 AMOT TAOK3 KXD1 MT-CO1 FAM120A SETD6 PACSIN2 MFN1 CTSB ZNF217 AIFM2 LPCAT1 CEP55 CMTM6 GCSH DDX42 IL27RA SERPINB8 CCDC6 NANP MAT2B BUB3 TMEM267 RPS24 DGKG POLG2 SEMA7A PPL RTN4 BTN3A2 NR2F2 NF2 MLLT11 RIMS4 GPC1 ERICH1 FLOT2 MEIS1 NOC3L MCHR1 C2orf69 CHST15 TFRC UBXN7 METTL2B GNE UPF2 SEPTIN11 PPP2R5E FGF2 NFIA ADAM9 ATMIN PSMG1 IGF2BP2 ERMP1 PGAP2 DDA1 ERCC6 AGPAT3 NEDD4L ADAMTSL1 GOLM1 FYCO1 RAB3IP SLC7A11 AEN IDE RHOT1 AXL RSPRY1 HSF1 MCMBP ALDH1A3 LAMC2 ZFP1 GALK2 GALNT7 ABRAXAS1 ANAPC16 ETV5 SRP72 GLIPR1 DNAAF19 SLC38A1 ABCA5 MIMS2 PDK1 MAGEF1 RPL13 RHOQ ADK OCRL MCCC2 AP3M1 EIF2B3 WDR55 SPRYD4 TONSL CAMSAP1 NT5E ITPRID2 CDT1 SHLD2 AMMECR1 DIMT1 POLR3A TACC1 SORD METTL2A PPP1R2 DDX19B NIBAN1 BAZ2A PSMD11 ZNF185 PAWR MKLN1 ZNF202 HK2 ZNF239 TCTN3 SPRYD3 BLTP2 FANCF PPP3CA MAGED1 ADSL EZH1 MYG1 GEMIN5 ASAP2 ITSN1 MINPP1 METAP1 SLC30A3 KIF3B DUSP4 PRPSAP2 CD44 AOX1 CACUL1 FZD3 C2CD2 UTP4 UTP20 PHKB TMEM231 AFG3L2 MYL9 EIF2S3 ATAD5 ABHD14B CERT1 RBM28 FBXL6 ZFAND4 DYSF SAR1A ABCC5 DYRK3 FTSJ1 PAIP1 CALD1 VIM CAST NSMAF SALL2 MIS18A WDR44 TMEM230 KIF21A TCEAL7 MRPS2 EPOP SIRT1 NRP1 TMEM158 IKZF5 SLC4A11 ACTL6A MBLAC2 SLC35F2 FER RAB3B TRERF1 NAGS BTBD10 METTL15 FAM86B2 UHMK1 EVPL ERBIN CTTN SLC25A3 PODXL SCFD2 JMY AP4B1 LYRM7 MAT2A SMURF1 TP53BP1 HERC4 CARD11 RNF114 PON2 GNB4 NKX2-5 PCSK9 ALCAM MYO5A PSMD12 TMEM192 ZNF107 LRRC15 MARCHF3 GSDME UTP6 ASCC1 AVPI1 CACNB1 MTAP LIFR EEF1A2 CDC123 TXLNG TEX261 DNAJC19 PLP2 FHIP1B FANCB CRLF3 LASP1 TASOR2 ASNS DHX33 GFM1 ITGA7 EXOSC6 FARP2 COPRS FNIP1 FBLN1 LRPPRC TNIK ABLIM1 TMEM170A EEA1 CBL TIAM1 PLEKHA2 DNMBP MYO19 STYX MAN2A1 WASHC2A DOCK10 SENP2 FAM131A PSMD5 CLUH NHP2 ATE1 ADCY3 SOS1 CTU2 CGREF1 PYGB MKKS AASDH OSBPL6 ERLIN1 TNFRSF10A PRKAA1 GMPS TBC1D9 CHCHD10 TEFM METTL8 GNPTAB OPA1 PPP2R3A VAPB RCOR1 INPP5A CHMP1A MFGE8 RUBCN DHX29 RWDD2B SPOCD1 THOC3 SLC7A6 KLHL24 GAS2L1 SYNGR1 FNBP1 ADO COQ9 ROCK2 PHKA1 PLCB4 MELTF PTPN1 DNASE1L1 TJP1 ARHGAP29 SAMD8 TBL1XR1 SUV39H2 CUTC ADRM1 PHF6 CSNK1G3 RPL22L1 CTSC RALBP1 XBP1 TIMM23 SHOC2 TRAF4 MYO10 PTPN6 RSKR ZNF766 NPIPA6 RRP1B PARL NAV3 TAF15 TMED5 GNAQ BCAR3 SIPA1 ACO2 KCTD4 RBMXL1 GATAD2A TRNP1 ST6GAL1 LIN7C SSH2 WWTR1 ASXL2 MTPAP TNRC6B BAG3 CEP250 MTMR9 KIAA1549L LPAR3 EIF2AK4 SUSD5 STK26 FMNL2 OSBPL3 GMCL1 PPA1 MRPL10 BMERB1 PTTG1IP C1orf21 ZDHHC9 PAXBP1 SLFN12 LDOC1 CAV2 NEDD4 COTL1 FKBP1A ERO1A FTSJ3 PDK3 KIFBP PPIF GART BMPER NCEH1 MMP3 JADE2 AHNAK2 PPP3R1 HK1 GARS1 PPARGC1B IPO8 ABCF3 NOA1 SLC25A16 TRAP1 ARRDC4 POLR2B PPP1R13L UBE2G1 PDIA4 STOM AGAP6 SLC52A2 HIPK2 ZC3HAV1 ESRP2 KPNA4 ENG ZNF430 CAMK2G FHL1 SGPL1 ENTPD7 PDLIM5 P4HA1 RASSF3 NRIP3 EIF3A CDS2 LITAF CPD TESMIN SAMHD1 SPIRE1 RBM19 NBDY ARL9 CELSR1 RALB CCND1 ADGRG6 DDHD1 HMOX2 DHRS11 BRK1 ZNF483 REEP3 MB21D2 EPRS1 RAB6A RFFL MTCH2 SOX12 SYNRG LRRC8C ADIRF CD2AP RTL3 SYTL4 ZNF655 ZNF28 ACAA2 BDH1 COXFA4L3 SPATC1L GPT2 PCGF5 ACADSB NMRAL1 NXN SRPK2 PRR11 TKFC SARM1 MIOS ANO6 ZC3H18 ERAL1 CSTF1 GFPT1 COL5A3 WSB1 ARSB MSANTD7 STX6 ARG2 CSTB SNX19 PPP1R15A CAMLG CUEDC2 NAA15 ETF1 PLCXD2 ETS2 SEMA3D RNF168 NSUN2 CLIP4 SLC1A5 DTD1 NDUFB5 EPG5 WASL USP6NL ZNFX1 DNAAF9 E2F8 ATP2A2 GTF2H2 EIF2B5 CHST7 MCC SINHCAF SNX12 BDKRB1 ARL2BP BDNF PLK2 PIGN GNB3 CSTF2T SLC9A7 EML6 NFE2L3 RIMOC1 DUS2 APOBEC3C PUDP RBPMS PRKCI GSPT1 CARS1 LTA4H UBE2G2 BOP1 GOT2 SLC6A9 SMAGP MTCL2 ZNF639 ADISSP BMP2K BNC1 DERPC LRFN4 TRIP13 PTBP3 TBC1D12 TEX2 CDH2 SLC38A5 ANO2 ROR2 DIS3L RIMKLB AP1G1 DNAJB12 LOC102724159 GSTO1 SEC24C RCN1 FOSL1 CYBRD1 RAB31 CHST3 KARS1 ARHGDIB GIPC1 PLAA HSPA5 TUBGCP2 PCBD1 ZYG11A HMGA2 TRIB3 ZNF860 NLRC5 TAF9B MET NAP1L1 DPYSL3 TNNT1 GOLGA1 SLC8B1 CHUK MICU1 ECE1 CPVL ITPK1 PRDM15 DHX37 BAG2 PTPRJ SMYD3 EGFLAM TNKS2 UBE4A KLHL7 ADAMTS14 AFG2B ACSL4 EIF4EBP2 RPS6KA3 COX15 MORC3 GSK3B EEF1G SLC8A1 ARL10 CUL4B RTL8B SDHAF3 SV2A DEF6 RAB11FIP5 GNS FAM161A PPP1R16A VPS28 FBXL20 WASHC2C USO1 NCSTN PMS2 SMKR1 SLC35F5 RBMX ZMIZ1 DYNC2H1 CTBP2 EEF1AKMT2 TMCC3 MRPS16 SMTN CERCAM IL7R EEF2KMT BMS1 NIPAL3 PIGW TSPO SQSTM1 FNDC3B ABI1 PLEKHA5 SCARB1 RHOB CDK12 ICE2 CNKSR1 ATL3 ATRN DPYSL2 NETO2 SRD5A3 BPTF LARP1 AGFG1 CLDN11 ECD SNX24 APMAP ELFN2 LOC102724560 MXD1 WIPI2 MTHFD1 ZNF365 AP2M1 RGMB SLC38A2 MRRF EFR3B LY6E SNX5 AIDA DBT SEC61A2 MLLT10 NRG1 ADGRE5 CSGALNACT2 CBX6 HOOK3 PRKAR1A KLHL35 WDR17 DDIT4 TLE1 GPRASP2 ADGRL2 CA12 MINK1 NOL6 ARK2N TMEM171 BRD7 SERINC5 COLGALT1 DDX50 RAD51 RBM38 TFAP4 PALM2AKAP2 SYT14 ZSCAN18 KIF3C CPNE7 AHCY TEX15 NAPRT PUS7L HMOX1 TMEM44 AGPAT5 DOP1B PTPRG NXPE3 LPIN1 TWNK MED20 GNPDA1 LETM2 TMEM245 SF3B3 TFPI ADAMTS6 CARNMT1 COMTD1 ADORA2B MLKL CUX1 DIAPH1 CDCA7L EIF4B FBXO22 DCUN1D1 COX20 SERPINE1 ARHGEF28 HYOU1 NDUFV3 AKTIP STC1 SRGN GLG1 GPAM CPPED1 PLSCR3 RUFY2 SLC7A5 LRRK1 ANXA1 SLC7A2 EYA2 USB1 ANKRD11 CMBL VMA21 GPRC5A ASAP3 GCLM FERMT1 ARHGAP39 ALPK2 SMS B4GALT5 CES4A MBNL1 TMEM41A TAP2 ANTXR2 GAREM2 ZDHHC8 MAPRE1 MPP4 C19orf33 KIAA1217 PFKP BNIP3L DNAJC9 ELOVL6 SRPRA SEMA3F PRNP TACSTD2 PSMC4 IRX1 SBNO1 MAGEE1 HMGA1 RNF169 BCLAF3 TUBA1C CSNK1A1 ATP2B1 JAK1 HELZ NIP7 KIAA1671 MAPRE2 HEATR3 NUDT4 UBQLN2 HERPUD1 CSNK2A2 LHFPL2 PSME3 POFUT4 CBS IGF2BP1 TMEM154 DNA2 CCNY CDCP1 SLC9A6 PRDM4 CPSF1 PTPRB OAT CITED2 DNAJB11 PTPRR C12orf75 TXNIP LARP6 CERS4 HNRNPF TMEM131 ATG14 FAM222B PTK7 MYRF CHST11 LRP8 DSTN SLC19A1 PCMTD2 MCCC1 PPAT EIF4G1 FXR1 HOXB9 DPY19L2 LINS1 UBE2L6 DCUN1D4 DPP4 TMPRSS15 TTC3 TPST2 CASC3 TPRG1L MYC RTKN2 CDC14B CORO1C IGFBP4 C4B ZNF367 CNEP1R1 NFS1 KCNMA1 RB1CC1 COG5 TRIM5 MAF1 RAB27B ARMCX5 MGST1 RPS10-NUDT3 PREX1 TNFAIP1 OXCT1 SLX9 ANPEP TUG1 MFSD6 GALNS CCDC51 TANC2 AARS1 TJP2 RAD51D ST6GALNAC6 MEAK7 BAZ1B NCOA4 ITGA6 C12orf57 MARCHF8 PTGES2 WDR4 MTHFD2 POLL USP32 TYSND1 IMPDH1 GAL PLAT PLCB3 GALNT18 TSLIG3A APOBEC3G MINDY3 IFIT5 MRPS30 SLF2 HNRNPH3 PLPP2 RUNX3 EIF5A2 DCAF7 DOCK6 PRTG PDXK ENTPD5 FBXW2 SOWAHC ADAM10 ALDH6A1 SUZ12 GBE1 API5 AFG2A CHCHD4 CAPG USP13 ECHDC3 FBN1 FIP1L1 BEX4 HSP90AB1 PROCR CAMK2D TTL MRPS27 PDE12 DLC1 ANXA3 CALU KDSR PALS2 GNPNAT1 ADGRG1 TBC1D2 SGTB PFKM RFWD3 SFMBT1 SOCS2 ZNF829 PDPR XTBD1 ACAP2 PRR5L POLR3H IGFBP6 IL18 PCYOX1 TRIM25 NR3C1 PTPRF ZNF503 GPRASP3 DKK1 TAF1C C14orf132 GNA13 UBAP2 PRR3 GRN LIG3 ETHE1 MYOM2 ANKRD36 DNAJA2 LSG1 MAP3K12 RNMT DOCK5 PPP1R3C CHML PRKAG1 SHC1 KCNK6 CTNNAL1 DLG3 DYNC1LI2 SH2B3 NLN DPF3 PALS1 CEP135 RAC2 CYLD MYBL1 FNBP1L APBA2 HELLS PDLIM1 ZNF468 PLS3 PTEN DDX39A SNTB2 DOCK4 ADPGK TBL3 IMPA2 NME4 MYOF UGGT1 DNAJC27 MOB1B SLC6A8 GOSR1 HIP1 SSH3 SULT1A4 CAV1 ZNF609 ZNF90 TRIML2 SELENOI PRXL2B NIPA2 PDCD11 EDEM1 KIF11 NEK7 XPR1 CD9 DOCK1 MROH1 SUMO3 MGLL XPOT MMP16 PLAGL2 TNFSF10 GLUD1 FSCN1 LDAH ATP2B4 TRIP6 DDX21 ITGB1 MEX3C ZNF568 TSR1 GPRC5B PLAUR SRXN1 WWOX SHCBP1 PALM3 PGAM1 NBEAL2 MAGT1 PRMT7 ARHGEF12 SERPINB7 SLC35D2 UCK2 CEP164 JAK2 LIPA MACROH2A2 GALNT12 ELAC2 ZNF33A PIAS2 RBFOX2 H1-0 NECTIN3 ULK4 GREM1 SLC39A4 THBS2 CLN8 RAB29 CALHM2 AKNA SMURF2 SERPINE2 FADS1 DBNDD2 LGALS1 ADD2 MMP15 FAM149B1 WAPL HAUS2 FOXRED1 BCS1L MCPH1 MSN ITGA4 NFATC4 EHD2 CYFIP1 ZNF30 ELK3 E2F4 ERAP2 ZNF485 RANBP10 NOC4L IL1A FBXO45 ZBTB44 BRAF WNT5B SLC3A2 VMA12 KLHL21 DPYSL5 CS CDH13 TRAM2 ADCK5 CLNS1A ELP1 ZFYVE9 MXI1 DAP3 PRKAR2A ARHGAP10 DUSP5 SLFN11 PDIA3 LSS MAP6D1 ZNF462 LDLRAD3 EIF4G2 ANKRD50 WDR41 HACD4 TAOK1 UBE2D1 SH3KBP1 HSDL2 ECT2 B4GALNT4 SACK1G UVRAG PSAT1 ZNF106 PEX26 GLRX3 PNMA2 HEATR6 LRRC17 RCL1 EML1 ZNF32 GINS4 MMP1 NTHL1 VAT1 RIN2 FLNC RCAN3 OSBPL10 KLF6 KLHL8 JMJD1C PXN NKIRAS1 LRP4 EIF2AK2 USP10 ALDH1L2 CDH3 RPL8 FILIP1L ZNF154 RAB34 B4GALT1 ATP11C

Column: NIHMS2130165-supplement-Supplementary_Excel_file-4.xlsx-Sheet_1-gene_name
Genes (186): RAB11FIP5 RAB3B OSBPL10 APBA2 ARHGEF12 PAIP1 NUDT21 SOS1 OCRL KLHL8 TRIB3 GNAQ IGF1R ADK KLF7 XPR1 RCAN3 BRWD3 MAP1LC3B CHIC1 RHOQ MET THBS1 ADAM10 BMP2K SH3KBP1 CYLD ERLIN1 CHST11 GRPEL2 TGFBR2 WASL MBLAC2 ZNF280B LASP1 FZD3 AGAP9 HDAC9 PFKM ETF1 TP53INP2 PRR3 ANTXR2 ZFAND4 PDK3 KIF3B MYO1D PCGF5 ABLIM1 CNOT6 BPTF FHL1 PPP1R13L CTTN NUFIP2 RASA1 PAFAH1B1 ABL2 UBE2Q2 USP13 FOXN2 CDS2 CITED2 VAT1 SHOC2 SGMS1 TPST2 CELF1 FRMD4A DDHD1 TIAM1 ME2 EIF2AK2 SLC30A7 TMEM41A PTPRG FAM167A NAP1L1 KIAA1217 SDC1 PPP3R1 MORC3 UBXN7 DENND5B TAF15 NF1 CEP250 RTN4 EEA1 HOOK3 SF3B3 RALB GXYLT1 EIF3A SLC8A1 DCUN1D1 IGF2BP1 CORO1C SLFN12 GPRC5A AP3M1 CYB5B OPHN1 FNBP1 UBASH3B TMEM231 KLHL7 RAD51 ATF7IP TNKS2 FAM222B SLC25A16 PRKAR2A THBS2 ARHGAP29 GPRASP2 MTCH2 MOB1B TBC1D12 MYO19 ASCC1 SLC6A9 DOCK11 AVPI1 CREB3L2 CELSR1 TAOK1 DOCK4 AGMAT CCNY FYCO1 ATXN3 USP6NL TEX2 C2orf69 UCK2 GPC1 SCARB2 CHMP1A FNDC3B RAB22A ACADSB GNA13 C2CD2 TMEM245 POLR3G VCL NCOA4 MAPRE1 PPP3CA PRR11 BICD2 HMCN1 CLOCK WIPI2 BMPER DYNC1LI2 JMJD1C FNBP1L FBN1 ALDH6A1 PLCB4 EIF5A2 FRMD5 GNE CCDC50 CD2AP TACC1 GMPS EIF4EBP2 MAP1B PPP1R2 MMP16 LRRC8C METTL8 GSPT1 TNS1 MAPRE2 ACAA2 LARP1 FXR1 WSB1 PRKAR1A MCMBP BDNF MGAT5
